Paper: PMC5130269
Gene lists read by software from the paper's tables and supplementary files (Rummagene). Names were converted to human gene symbols, whatever the organism studied; row order is not kept.

Column: pone.0167374.s005.docx-0-Gene
Caption: with other genomic regions and for the presence of known polymorphisms registered in dbSNP (**S2 Table**)  Primer sequences for qPCR analysis of human cell lines.(DOCX)  Click here for additional data file
Genes (6): CYP2A6, TGFB1, CYP2A13, CYP2B6, CYP2F1, CYP2A7
